Paper: PMC5841828
Source: Rummagene, which extracts columns of genes from supplementary tables. Genes are given as human symbols even where the study used another organism, and not in the table's order.

Column: pone.0194089.s001.docx-0-Unnamed_0
Caption: cells, STC-1 cells [14], and mouse taste receptor cells (TRCs) [5] are summarized in **S1 Table**  Expression of CHRNs and markers in HBO cells, STC-1 cells, HEK293 cells and mouse TRCs.(DOCX)  Click here for additional data file
Genes (11): TRPM5, CHRNB4, CHRNA4, CHRNB2, TAS1R3, CHRNA7, TAS2R38, CHRNA5, CHRNA3, CHRNA6, TAS1R1

Column: pone.0194089.s002.docx-0-CHRN
Caption: 24h on the differential expression of CHRN mRNAs in STC-1 cells. As summarized in **S2 Table**  Nic-induced changes in CHRN mRNA expression in HBO and STC-1 cells.(DOCX)  Click here for additional data file
Genes (6): CHRNA3, CHRNB4, CHRNA7, CHRNB2, CHRNA5, CHRNA6
